Gene lists read by software from the paper's tables and supplementary files (Rummagene). Names were converted to human gene symbols, whatever the organism studied; row order is not kept.

Genes (33): PYCARD, CASP4, PLCG1, NOD2, CASP5, IL1B, PJVK, NLRC4, SCAF11, NLRP6, ELANE, TNF, TIRAP, GSDMC, GSDMB, GSDMA, IL6, CASP9, GSDMD, AIM2, CASP1, IL18, GPX4, NLRP3, NLRP7, PRKACA, NLRP1, GSDME, NLRP2, CASP3, CASP8, CASP6, NOD1
Column: Table_1.xls-pyroptosis-Genes
Caption: 33 genes associated with pyroptosis were extracted from previous publication (28) and presented in **Supplementary Table 1**  Click here for additional data file

Genes (934): STING1, TRPV2, ADGRG5, PRDM1, IGSF6, PSMD5, GNLY, PTPRJ, GIMAP2, SH2D3C, EPHB2, ACVR2A, TOB1, ANKRD44, CCL4, CCR2, STK4, APOBEC3C, SRL, UNC13D, THEMIS, KLRG1, CD3G, FKBP15, IL10, RNF166, CX3CL1, CCL21, TVP23A, TAP1, ELMO2, AMMECR1L, VAMP5, MICAL1, INPP5D, PCDHB3, AADAT, GPR82, TIMD4, HILPDA, CFLAR, CR1, SP100, TOX2, CCR1, PDCD1LG2, GAN, DENND1C, CD53, TNFSF8, BIN2, FZD1, BTLA, ZNF155, APBB1IP, CD96, GIMAP7, TAGAP, RARB, ZBED2, PRF1, PPP1R16B, TNFRSF10A, ASGR2, CD1E, APOE, LYSMD2, PREX1, TTC16, TLR7, APOL6, TMEM273, SLC7A7, FUT7, LYL1, LRRK1, GFI1, AIM2, IL32, ALOX5AP, PSMB8, SH3TC1, CRTAM, IL2RB, XPNPEP2, TLR4, CD180, RPS6KA3, PLXNC1, MPEG1, SERPINB9, PPP1R18, DHX58, SEMA4A, PLA1A, FCN1, CD9, IRF9, RBP5, VASH1, RNF152, HLA-B, FERMT3, APOL1, MIMS1, PAPLN, BCKDHB, CLEC2D, ANKRD55, TIFAB, CXCL13, IFI44, STAT4, MCTP1, SKAP1, ELMO1, PERP, TNIP2, IKZF3, SH3BP4, CSNK1A1, GPR65, LAIR2, CCL23, NFKB1, CCL19, JAML, ATP13A4, CYBA, ARHGDIB, IRF2, TESPA1, TIMM13, IGFLR1, FPR1, EMILIN2, RAC2, PJVK, WDFY4, LCP2, SIRPB2, GPR171, IL10RB, FASLG, ADAR, AIF1, IKZF1, GRAP, SLAMF8, TCN2, HSF5, SIPA1, LY86, SUCNR1, LEPROTL1, MILR1, RIPOR2, STAT1, STMP1, VPREB3, RAB8A, CARD11, IRF7, LAX1, CBL, PTPRCAP, ARPC2, KAT2B, PCDHGA4, SLAMF7, CASS4, S1PR4, CD14, IFITM3, MSL3, GP1BA, CD3D, PLCG2, ITK, FMNL3, PCED1B, ISOC1, DPEP2, OTUD5, BTG2, TRAT1, NLRC4, LTB, CD300LF, ABI3BP, RASSF5, PTGDR, CHRNB1, FRY, SLA2, KIF21B, DGKA, SPRYD7, RGS1, HK2, RBL2, PHKA1, PLCL2, TMEM106A, CASP5, BANK1, STAP1, EPSTI1, CD86, CD27, PRAM1, ST8SIA4, RAB29, HMGCR, NHSL1, IL3RA, GPA33, CSF3R, MX1, XCL1, APOL3, IKBKE, GCSAM, OAS2, CD1C, TBX21, GJD3, PAG1, IFITM1, ARL11, AMPD3, LAT2, TSN, IRF4, ELK4, MFNG, UBE2L6, PNOC, ICOS, CASP10, LRTM1, KLHL6, RHOF, SAMHD1, GTSF1L, HLA-DQB1, PTAFR, CD226, IL2RG, CCR6, BIRC3, ZC3HAV1, CD6, GIMAP8, SLC44A3, AOAH, CST7, CBFA2T3, RSAD2, CYBB, MPP1, IL18RAP, P2RX5, TYROBP, DOK2, APOC1, CDYL, ST3GAL2, FAT1, VAV1, SPATA6, IL12RB1, CXCR2, ATF7IP2, TNFRSF9, CH25H, BTN3A3, ITGAX, ARID5A, UBASH3A, ETS1, MFSD1, MYO10, PIK3AP1, HK3, C2, PATL2, XAF1, SP110, REPS1, PLEK, NLRP3, PRKCQ, SAMD3, ANKRD22, HLA-DMB, ZCRB1, TRAF1, KCNA3, DPPA4, GCH1, ADCY7, FCRL3, VEGFA, P2RY10, TPP1, TMEM156, CEACAM21, ZBTB8A, MFF, GZMK, TBXAS1, CLEC4C, FPR3, SAMD9, TIPE2, FAM219B, KCNJ10, PIM2, NKG7, CD5, LPXN, AAK1, C1QA, HHEX, LILRB3, ZNF267, PIK3CG, DOCK2, TRANK1, MTX2, ADAMDEC1, SNX20, OASL, GPR132, DENND3, SELPLG, NIBAN3, PTK2B, TAP2, SYTL1, GMFG, CORO1A, HELB, FAM162A, RASSF4, TMC6, GRHL2, HLA-DMA, ENOSF1, FGL2, SLFN5, IL18R1, RHOG, CXCL9, ADA2, TNFRSF13B, RGS19, KLRB1, NDST2, CASP1, CD28, CARD8, ABCA12, RAPGEF1, TNFAIP3, ZAP70, SPATC1L, TLR8, CALHM6, EMP3, SLAMF1, MAP4K1, SUSD3, MCOLN2, ANXA2R, LTA, GBP5, ANKRD50, LAG3, GMIP, ATP8B2, ALCAM, GAPT, CTSA, GIMAP4, RGL4, FOXJ3, HLA-G, FYB1, SPICE1, PIK3R5, RILPL2, ALOX5, CCL17, PEA15, LIME1, BMP2K, LAMP3, CLNK, PRKD2, MIPOL1, FGR, SH2B3, SRD5A3, PTPN1, MAP3K9, TMEM120B, LYN, KLRD1, P2RX7, CCL2, CSF2RB, SLFN11, DOK3, ABCB7, NCF4, RCSD1, MYO7A, PLD4, EHBP1L1, RUNX3, FNBP1L, EML4, SYK, NCOR2, SNX11, IQSEC1, LIMD2, ETF1, LCK, LILRB4, ASB2, CD7, STK17B, HERPUD2, PHOSPHO2, TNFSF13B, ZNF804A, KCNAB2, CD247, PIK3IP1, HLA-DRA, LGALS9, KCTD12, SIGLEC10, ADORA2B, HS3ST3B1, C16orf54, MX2, SCML4, TLR10, CD80, CD274, BATF2, TRIM21, NXF1, STAT5B, CPNE5, CD52, PCCA, BATF3, PVRIG, PTPRC, GIMAP6, SELL, PRKCH, LY9, TRIM36, F5, PDZRN3, SLC25A17, LILRA4, ADAP2, CELF2, RNF213, HCLS1, CADM3, FBXO6, MR1, SIGLEC6, HLA-DPB1, CD22, TIGIT, GRIPAP1, HCK, MAX, CXCR5, CYTIP, HLA-DOA, TBC1D10C, CSF2RA, SERPING1, P2RY8, CMTM4, EFHD2, IRF5, HSPA9, FAM117A, SP140L, LILRB1, OLA1, ATP10D, DYNC1I2, SNX10, SAMSN1, STAMBPL1, NPC2, CASP4, SHFL, SLC9A9, NCKAP1L, GBP1, TRIM22, GLRX, CD40LG, VLDLR, CD1D, MRPL30, MSN, SLC8A1, PSMB10, C1QB, TNFRSF4, TAPBP, TOR4A, MAP7, C1orf54, HLA-F, CYLD, EMB, TMEM229B, SAMD9L, IL10RA, KBTBD8, ATG16L2, NLRC5, SLC38A1, MAN2B1, LBH, LILRA6, IL18BP, APBB1, DOCK8, CD37, JAK2, LOC728392, CLEC2B, AKNA, BCL11B, TXK, GAB3, IL18, ANGPTL6, CD244, NFATC3, SNAI3, SERPINB1, TANC1, SUPT16H, SH3RF1, LDLRAD4, PIK3CD, GZMM, MMUT, KIR2DL4, PGRMC1, HOOK2, TTN, CAMK4, CD48, CCDC169, CTLA4, ZNFX1, ADA, IL12B, PTPN7, ARHGEF28, FCRL2, NCR1, GSK3B, CLIC2, CD40, GPR174, CLEC4A, BLK, CD74, GRAMD1B, MEI1, FCER1G, FGD3, CD19, TRIM69, ZC3HAV1L, TSPAN32, SASH3, EVI2B, ADAM19, P2RY14, TNFSF14, RESF1, IL7R, MOB3C, SLC25A4, ACSL4, LAP3, ALDH1A2, KDM3A, ST13, CCL22, GZMA, KIAA1549, CSF1R, CD300A, P2RY12, SLCO2B1, PLEKHO2, ID4, PTPRE, AACS, EFS, DDX60, PRR5L, LAT, PSME1, PTPN22, LGALS2, ITSN2, DOK1, STAT5A, RNASE6, CD163, ST18, RGL1, DOCK10, NRROS, ADPRH, NLRP1, DAD1, CARD16, IL15RA, TRAF3IP3, SIGLEC1, STAT2, CTSC, SH2D1A, ICAM1, CSF1, IPCEF1, PPM1M, ISG20, RAB27A, BTK, RGS18, RASAL3, XIRP1, PIP4K2A, GPR183, MAGI2, SCARF1, ARFGEF3, GSTA4, SPATA7, CMPK2, FYN, CEP85L, GBP2, MAGI3, WARS1, RTN1, HAVCR2, LY96, SH2D1B, OAS3, FGD2, POU2F2, NPL, PHYKPL, PCSK7, LCP1, EOMES, TREML2, PSTPIP1, SYT11, SLC25A13, IKZF4, HSH2D, CD72, TCIRG1, TRAF3, LRRN4, CCL5, PHF21A, MS4A4A, CD4, CXorf65, DENND2D, TRAFD1, TASL, HLA-DPA1, CD33, PARP14, CD8A, TMC8, TNFRSF25, NTAQ1, P2RX1, HLA-C, TTC19, TMEM140, FAM20A, BTN3A1, CNN3, PAX5, PRKCB, PTPN6, BTN2A2, RASSF2, UNC93B1, MNDA, IRF1, SMAP2, MYO1G, SIRPG, ASPHD2, P2RY13, GPR18, TNFRSF1B, IFIT5, CARNS1, CASP8, EBI3, DTX3L, IL6R, MS4A1, ZBP1, CD38, C3, CLEC10A, ARHGAP25, CCR5, FLT3LG, GZMB, IRAG2, ACSL5, MOB3A, LYZ, SETX, SEL1L3, PARVG, CTC1, ITGAL, CXCR3, CD79B, PLAC8, CCDC88B, GPSM3, BTN3A2, PARP8, TAFA1, MICB, IFI35, RHOH, LILRB2, GPRIN3, TMSB4X, WAS, MAP3K14, LAPTM5, TFEC, RAB39B, ZNF683, IL16, FAHD1, MPHOSPH6, DEF6, TNFRSF14, LST1, CARMIL2, C1orf162, CXCR6, GZMH, RASGRP2, NFKB2, TRABD2A, SRGN, FCMR, WIPF1, UGCG, VSIR, IFT56, LRCH4, HCST, CD84, ITGA4, ARHGAP17, NPAT, IFI44L, CD2, CYRIA, ISG15, FCRLA, IL21R, TMEM266, CRYM, CCR7, STAB1, ENG, CYTH4, NCF1, ZNF335, ZC3H12D, PARP10, ZSCAN21, JCHAIN, HLA-A, GGA2, MYD88, GIMAP1, THEMIS2, ARHGAP31, ZNF831, SIT1, MAST3, CDC42SE2, BACH2, INTS6L, TNFAIP8, SEMA4D, PIK3R6, CHST12, PLEKHO1, CNTN3, FLI1, EVI2A, PMEPA1, HLA-DQA1, ABCD3, PHF11, PLEKHA2, SPOCK2, RAB33A, C11orf21, IFIT3, SLA, CARD6, RAB8B, CD200R1, PTGDS, NFATC2, MC3R, CTSS, CTSZ, HLA-E, DAPP1, APOL2, IFI16, ITGB2, CXorf38, C3AR1, GLIPR1, ATM, PSMB9, SELP, MS4A6A, FCRL5, SSH1, HVCN1, CIITA, LMTK2, IFITM2, ETV7, CMKLR1, APOBEC3G, CBLN3, ITGB7, MERTK, JAK3, ICAM3, TCF7, FNBP1, ABI3, SIGLEC7, IRF8, SYTL3, ARHGAP30, SH3BP1, CRLF3, DDX60L, SGTB, NCOA3, CFP, RUBCNL, CD69, GPR155, GBP4, SHISAL2A, FMNL1, IFFO1, CD79A, ACAP1, NOD2, GNGT2, ADGRE2, ARHGAP45, ZKSCAN1, TCL1A, MYO1F, HLA-DOB, SLAMF6, TIMP1, PARP15, C1QC, NCR3, ICAM2, STK10, MLKL, CYSLTR1, GRN, XPNPEP3, CPVL, FCHSD2, FCRL1, GIT2, ZNF789, ENTPD1, GOT1, ARHGAP9, NLRC3, LAIR1, PYHIN1, MAFB, ADAM28, FLVCR2
Column: Table_3.xls-Supplemental_table_3-GEO
Caption: Click here for additional data file

Paper: PMC9582146
